Paper: PMC9718398 (part 9 of 9)
Gene lists read by software from the paper's tables and supplementary files (Rummagene). Names were converted to human gene symbols, whatever the organism studied; row order is not kept.

Column: pgen.1010495.s007.xlsx-Distribution_Preys-RAD51B_and_XRCC3
Genes (55): ADSS2, ANKLE2, ATP5IF1, CARM1, CCDC6, CDK6, CDV3, CELF1, CFAP298, CIP2A, CLUH, COPS7A, DPYSL3, DPYSL5, EFHD2, FAF1, FERMT2, FKBP5, GDI1, H2BC3, MANF, MAP7D1, MAPK3, MPI, NANS, NPLOC4, NUDCD2, NUDCD3, PAFAH1B1, PAFAH1B3, PDE12, PDLIM1, PDLIM5, PIH1D1, PIN4, PITRM1, POR, PPP1R8, PRKAR2A, RANBP6, RPUSD4, SBF1, SDCBP, SEPTIN11, SLC25A24, SLTM, SPART, SQSTM1, SUGT1, TACO1, TES, TRIP6, TXNDC9, UBE2I, YWHAH

Column: pgen.1010495.s007.xlsx-Distribution_Preys-RAD51B_and_RAD51D_and_XRCC3
Genes (10): CD2AP, CSTB, CSTPP1, DNAJB1, EFHD1, GPALPP1, GPKOW, RPAP3, SNRPE, ZNF24

Column: pgen.1010495.s007.xlsx-Distribution_Preys-RAD51B_and_RAD51C_and_XRCC2
Genes (117): ACAA2, ACAT2, ACTR3, ALDH2, ALDOC, ANP32B, ATP5PD, ATP6V1A, BANF1, BASP1, BCKDHA, BID, BRPF1, BSG, CALU, CAPN1, CBS, CIRBP, CLCC1, CLPX, CNP, COQ8B, COX5B, CSNK1A1, DAZAP1, DDX19B, DHRS7B, DLST, DTD1, DYM, EARS2, EIF3H, ERO1A, EWSR1, FAU, FKBP3, GLO1, HARS1, HLA-A, HMGA2, HMGB2, HMGN1, HSPE1, LAP3, LMAN2, LRRC47, LRRC59, MARCKS, MARCKSL1, MCTS1, MDH2, METAP2, METTL2B, MLEC, MOGS, MRPL12, MRPL23, MRPS18B, MRPS31, MTPN, MYEF2, MYL12B, NDC1, NDUFA13, NDUFS3, NEDD8, NME1-NME2, NMT1, NOMO2, NUP62, OGFR, P4HA2, P4HB, PABPN1, PAFAH1B2, PARK7, PEF1, PGRMC1, PLD3, POLE, PPP2CA, PRKCSH, PSAT1, PTDSS1, PTDSS2, PTMS, RAB18, RAB35, RAD51D, REEP4, RIOK2, RPS5, RRM1, RRP1, SARS2, SDHA, SHMT2, SLC12A2, SLC2A1, SMU1, SPTLC1, SRP19, STK26, STX7, TAB2, TBCA, TJP1, TMCO1, TMED7-TICAM2, TPT1, TUBGCP3, UBE2L3, UQCRQ, VCL, VPS29, YME1L1, ZMPSTE24

Column: pgen.1010495.s007.xlsx-Distribution_Preys-RAD51B
Genes (337): ACAA1, ACTC1, ADPGK, AGTRAP, AIF1L, AKR1A1, AKR1B1, AKR7A2, ALDH1A2, ALDH5A1, ALDH9A1, ALKBH5, ANP32A, AP1S2, APEH, APMAP, APOBEC3C, ARG2, ARL6IP6, ARMC10, ARPC2, ARPC3, ARPC5, ARPC5L, ATP1A2, ATP5F1D, ATP5ME, ATP5MF, ATP5PF, ATP6V0A1, ATP6V1E1, ATP6V1G1, AUH, BAG6, BAK1, BAX, BCAP31, BOLA2, BTF3L4, C12orf43, C12orf57, C16orf96, C18orf32, C8orf33, CALD1, CAPRIN1, CASP7, CCDC124, CCDC50, CCDC8, CCNB1, CCNT2, CDC45, CDH2, CEP43, CHLSN, CIAO2B, CKMT1A, CKS1B, CLASRP, CLTB, CNPY2, CNPY3, COMT, COQ9, CORO7-PAM16, COX6C, CPD, CREM, CRMP1, CSTF1, CTSC, CTSD, CYB5A, CYB5B, CZIB, DCTN2, DCTPP1, DCUN1D1, DDRGK1, DEGS1, DEUP1, DFFA, DNAJC9, DNPH1, DOCK4, DSG2, DTNA, DUSP3, DYNC2LI1, ECSIT, EDF1, EIF1, EIF1AX, EIF4EBP1, EMC10, ENO2, EPN1, ESD, EXOSC5, FAM3C, FCHSD2, FECH, FKBP10, FMC1-LUC7L2, FN3KRP, GALNT2, GAS2L3, GGCT, GINS1, GINS3, GMFB, GMPPB, GNAO1, GNB2, GNG12, GNS, GOLIM4, GPC4, GPX4, GRHPR, GRID2, GSDMA, GSN, GSTZ1, GTF2H2C_2, H2AC4, H2BC17, H2BC18, H3C15, H4C15, HAGH, HDDC2, HELQ, HEXB, HIBADH, HINT1, HINT2, HLA-C, HMGB3, HMGN4, HMOX2, IBA57, IDH1, IDH3A, ITGA5, ITGB1, IVD, KCTD12, KGD4, KIF9, KLC1, KLC2, KPNA5, LAMB2, LAMP1, LAMTOR1, LCK, LEMD2, LETM1, LGALS3, LNPEP, LOC102724334, LONP2, LRRC15, LRRC49, LRRFIP1, LRRFIP2, LSM14A, LXN, MAP1LC3B2, MAP7, MBNL1, MCAT, MDH1, MEA1, MEGF6, MESD, METAP1, MFF, MICU1, MMGT1, MPG, MPRIP, MPST, MRPL11, MRPL43, MRPL46, MRPL52, MRPS7, MT-CO1, MTMR14, MYCBP, MYDGF, MYL6B, MYO5B, MYO5C, MYO9A, MZT2A, MZT2B, NADK2, NDUFAF2, NDUFB5, NDUFS2, NDUFS5, NEDD1, NFYA, NHERF1, NOP16, NRDE2, NUCB2, NUP43, NUP88, OXCT2, PAWR, PCYOX1L, PDCD10, PEBP1, PFDN1, PFDN4, PGLS, PGM1, PIN1, PIP, PLIN3, PLP2, POFUT1, POLDIP2, POLR1G, POTEA, POTEF, POTEI, PPP1R12A, PPP1R14B, PPP2R1B, PPT1, PRDX5, PRKACB, PTGES2, PTK7, PTRHD1, PVR, QKI, RAB11A, RAB23, RAC1, RAD23A, RAD23B, RAI14, RAP1A, RBM42, RBM8A, RCN1, RDX, REPS1, RNASEH2A, RNMT, RPAP2, RRM2, RTF2, S100A10, SCAMP1, SCAMP2, SCARB2, SCIN, SCOC, SCP2, SDF2L1, SDHB, SERPINB13, SH3BGRL2, SH3GL1, SH3GLB1, SLC2A7, SLC44A4, SLIRP, SMN1, SMS, SNAP23, SNX1, SNX12, SORD, SRP54, SRSF8, SSNA1, STON2, STX12, STX4, SYAP1, SYNE2, TBC1D8, TCEA1, TERF2IP, TG, THOC6, TIA1, TIMM13, TKFC, TMA7, TMEM9, TMOD1, TMOD2, TMSB10, TMX1, TMX3, TOMM34, TOMM70, TPBG, TPD52, TPD52L2, TRAPPC3, TXLNA, TXNDC12, UACA, UBA3, UBE2E1, UBE2V1, UBE2V2, UBQLN1, UBXN4, UBXN7, UCHL3, UQCC2, UQCRH, USP5, VAMP2, VAMP3, VAPA, VAPB, VPS25, VSIG8, WDR1, WDR26, XPNPEP1, ZC3H15, ZNF566, ZNFX1

Column: pgen.1010495.s007.xlsx-Distribution_Preys-RAD51C
Genes (150): AACS, ALDH3A1, ALG1, ALG13, ARFGEF1, ARID5B, ARNT, ATL1, ATP2A3, B3GAT3, CACNG6, CAPN2, CARD10, CARHSP1, CCDC137, CCDC86, CCNH, CDC42BPB, CDH20, CDKN2B, CDYL, CHD2, CHMP7, CKMT1B, CLK2, CNOT9, COL2A1, COTL1, CRNN, CTNND2, CTSZ, CWF19L2, CYCS, DACH1, DDX51, DHX34, DNAJC13, DNAJC2, DSC2, EXOC1, FANCA, FIS1, FNDC4, GAR1, GEMIN7, GET4, GLRX5, GTF2H1, GTF2H4, H1-6, HARS2, HAUS3, HIRIP3, HLTF, HMGCS1, HMGN3, HOXA13, HOXA5, IDE, IER3IP1, IKZF1, INO80, INTS9, IVL, JADE3, KAT8, KDELR1, KIF20A, KLHL41, LCORL, LGMN, LLPH, LMBRD2, LMO2, LMO7, LPCAT2, MGST1, MMS22L, MORC4, MOXD1, MPC1, MRGBP, MRPL27, MRPL50, MRPS15, MRPS24, MSL1, MSL3, MTFP1, NAF1, NCAPG2, NEDD4L, NEK7, NF1, NLE1, NPC1, NUBPL, PARP2, PDPK1, PIGT, PKP4, POLE2, PPAN, PRRC2B, PSMA6, PSME1, PWWP2A, RAB3B, RABL3, RAP2C, RNF213, RPP14, RPP38, RSBN1L, SAMM50, SAR1B, SDC2, SEC24B, SERPINB1, SETD5, SINHCAF, SKA3, SLC25A15, SLC25A32, SLC30A5, SLC35F6, SP110, SPRR3, SRBD1, SRR, STAU2, STK33, STRBP, TCAF1, TDRD7, TENT4B, TIAL1, TIMM29, TMEM214, TSC1, ULK3, URB2, USP22, VAMP7, VASP, VPS18, YY1AP1, ZNF207, ZSWIM8, ZZEF1

Column: pgen.1010495.s007.xlsx-Distribution_Preys-RAD51D
Genes (89): AGGF1, AMY1A, ATF3, ATF7IP, ATOH1, BEND3, BIVM-ERCC5, CAAP1, CCNL1, CENPT, COL1A1, CSTA, CXXC1, DLGAP5, DNAJB6, DNAJC17, DOP1B, DYNLL2, EDA2R, ERICH1, FBRS, FLI1, GARRE1, GTF2E1, HOXC13, IDI1, IGLL5, INCENP, KIF1C, LAMA3, LIN9, LRTM3, MAGI1, MALT1, MCM3AP, MLLT1, MLLT6, MUS81, MYH4, MYL1, MYSM1, NCOA2, NPHS1, OFD1, PCGF6, PGRMC2, PHACTR2, PINX1, PREX1, PSME4, RABEP1, RCOR3, REV3L, RLF, RNF169, RNF170, RPP40, RPS6KA2, RSBN1, RSRC1, S100A11, S100A7, SDAD1, SENP6, SERPINB3, SLC4A1AP, SLX4IP, SMARCC1, SRCAP, STRIP1, SUPT3H, SYCP1, SYNE1, TADA1, TAF3, TBL1XR1, TREX2, VPS13C, VRK2, WDR46, WDR76, XIRP2, ZBBX, ZMAT2, ZNF106, ZNF462, ZNF830, ZSCAN2, ZSCAN21

Column: pgen.1010495.s007.xlsx-Distribution_Preys-XRCC2
Genes (222): ABCA3, ABHD11, ABHD12, ABHD14B, ABHD6, AK3, ANK3, ANKH, ANKRD18B, ANO2, APOB, APOOL, ARHGEF1, ARHGEF12, ATG4B, ATP12A, ATP5MC3, BAIAP2L1, BMI1, BRAT1, BRI3BP, CBL, CBX4, CCDC71, CCNC, CENPE, CEPT1, CHD1L, CLEC4F, CLN8, COG3, COG4, COL6A1, COQ5, COX6A1, CPT1A, DCAF1, DENND6A, DHCR24, DISC1, DNAJB11, DNM1, DNMBP, DOCK9, DTNB, DYNC2H1, EIF2B5, ELMO2, ELOVL4, EP300, EPB41L5, ERCC6L, ERGIC2, ESRP2, EXOC3, FADS2, FHL3, FIBP, FOCAD, FYTTD1, GCAT, GNAQ, GNL3L, GPHN, GRAMD1A, GSPT2, GUK1, GULP1, H1-1, H2AC7, H2AJ, H3C13, HACD2, HEATR6, HELZ, HK2, HSDL1, ICE2, INPPL1, INTS11, INTS5, IQGAP3, ITCH, JAK1, KCNMA1, KIDINS220, KIF16B, KNTC1, KRAS, LAD1, LATS1, LIMD1, LONRF1, LPGAT1, LUC7L, LZTS2, MACROD1, MAGED1, MAP4K5, MAP7D2, MDM4, MED12L, MED23, MIF, MPP7, MRM3, MRPL19, MRPL44, MRPL49, MRPS11, MRPS12, MRPS17, MRPS28, MTF2, MTIF2, MTR, MYO1E, NABP2, NARS2, NAV2, NBEAL1, NCOA3, NDUFB4, NEB, NECAP2, NFX1, NFXL1, NGLY1, NOB1, NT5DC1, NUDCD1, OSBPL10, PAK3, PEX6, PIK3C2A, PINK1, PIP5K1A, PKN3, PLCG2, PLPP6, POLG, POLR3E, POM121, PPP6R1, PSMB5, PSMB6, PTER, PTPN13, RAB3GAP1, RABGAP1, RABGAP1L, RECQL4, RER1, RFT1, RIC8A, RIMOC1, RIOX1, RNF44, RNGTT, RPL39, RPRD1A, RPS6KA1, RPS6KB2, RPUSD3, RRP7A, SARM1, SBNO2, SCD5, SCYL1, SELENOI, SESN2, SFXN4, SLC25A19, SLC27A4, SLC37A4, SMAD3, SMAD9, SMC6, SMG8, SNX29, SNX3, SNX30, SOX6, SP140L, SPCS2, SPG11, SPTLC2, SUV39H1, SVIL, TAB1, TBC1D22A, TEX264, TFB1M, THAP11, TMEM11, TMEM126A, TMEM205, TMEM87A, TOX3, TP73, TRMT2A, TSC2, TSPYL1, TST, TUT4, UBAC2, UBE3B, UBE4A, UBE4B, UBR3, UHRF2, UPF2, USP30, VPS13A, VPS13B, VPS16, VPS26C, WASL, ZC3H7B, ZFYVE16, ZNF875, ZYG11B

Column: pgen.1010495.s007.xlsx-Distribution_Preys-XRCC3
Genes (143): AAMDC, ABCC9, ABCF3, ABI1, ABR, ACAP2, ADAMTS1, AGAP3, AP2S1, APC, APH1A, ARIH1, ARIH2, B3GLCT, BIRC6, BPHL, BRAP, BROX, BZW1, C9, CA2, CAMK2G, CCDC43, CCP110, CDC123, CDC42BPA, CEP41, CHID1, CHMP2A, CLASP1, COG1, COG6, COPS6, COPS7B, CPNE8, CSNK1D, CSTF2T, CTDP1, CUX2, CWF19L1, DHX36, DLG1, DMRTB1, DMXL1, DNAAF10, DNAJC3, DPP3, DTYMK, EEFSEC, EIF2B1, EML4, EPS15, ERI1, FAM91A1, FHOD1, FSIP2, GCLC, GIT1, GPN3, GSR, H2AC1, HERC2, IFRD1, IQCB1, ITPKB, KIF21A, KIF3A, KRTCAP2, LRP2, LSG1, MAP1LC3B, MAPK1, MARK1, MARK2, MPP1, MT-CO3, NAA16, NEK3, NUP42, OSBPL11, PANK2, PARD3, PASK, PDP1, PDXP, PGM3, PGP, PLOD3, PPA2, PPP4R1, PRDM5, PRKCI, PSMD10, PSMF1, PTPA, PTPN23, PTPN9, RAB38, RAB4B, RAC2, RAPGEF6, RASA1, RASA2, RBBP9, RELA, ROCK2, RPL26L1, RTKN, SATL1, SBDS, SELENOF, SERPINB6, SIRT5, SIX4, SKP2, SLC29A1, SMAD2, SMAP1, SNX27, SOWAHC, SP140, SPOUT1, STAT5B, STK24, STK3, TBK1, THEM6, TLK2, TMEM97, TNPO2, TRAPPC2, TSEN34, TTC4, UBP1, UGT8, USP37, UTRN, VPS53, WDTC1, XPO4, XRCC3, YIF1A, ZNF8

Column: pgen.1010495.s007.xlsx-Distribution_Preys-RAD51C_and_RAD51D
Genes (69): AATF, AMY2B, ANKRD11, ARID1B, BCL11B, BLMH, BRD7, C19orf47, CCNL2, CDC40, CDC7, CLSPN, EHMT2, ELL, ELOVL2, ESCO2, EXOSC1, EXOSC4, FNBP4, GPATCH4, GPATCH8, GTF2A2, GTSE1, HIRA, HIVEP1, ICE1, IFIT5, IMPA2, INTS12, JAKMIP3, L3MBTL2, LSM8, MCM10, MINK1, NCOR2, NKAP, NOP53, NR2C2, NSRP1, PHF10, PHF21A, PITX1, POLA2, PPIE, RAD51B, RBM6, SAFB2, SAP130, SDE2, SHROOM3, SLC19A1, SPDL1, SUMO3, TAF9, TBPL1, TENT2, TET1, TRMT6, USP15, VEZF1, WDR5, WDR83, YEATS4, ZBTB35, ZEB2, ZFP82, ZMYM3, ZNF174, ZNF644
